Paper: PMC7686728
Gene lists read by software from the paper's tables and supplementary files (Rummagene). Names were converted to human gene symbols, whatever the organism studied; row order is not kept.

Column: 12915_2020_905_MOESM16_ESM.xlsx-Sheet1-Gene_targeted
Caption: KLF4, POU5F1, and SOX2 using siRNAs as an orthologous approach (Fig. 6b, Additional file **16**)  Additional file 16: Table S4. siRNA sequences of siRNAs used in this study
Genes (8): FANCE FANCG FANCL FANCM KLF4 POU5F1 SOX2 UBC
